Gene lists read by software from the paper's tables and supplementary files (Rummagene). Names were converted to human gene symbols, whatever the organism studied; row order is not kept.

Genes (15): CCR10, CCR4, CCR5, CCR6, CCR7, CCR8, CCR9, CX3CR1, CXCR1, CXCR2, CXCR3, CXCR4, CXCR5, CXCR6, XCR1
Column: mmc2.pdf-1-CCR1_CCR2

Genes (5): HAVCR2, LAG3, PDCD1LG2, SIGLEC15, TIGIT
Column: mmc2.pdf-2-PD-L1_CTLA4

Genes (162): ACTG2, ADAM12, ADAMTS1, ADAMTS5, ADH1B, ADIPOQ, AK5, AKAP11, AKAP12, AMOTL1, ANXA3, AREG, ARHGAP5, ASPN, ATF3, ATP1A1, ATP2B4, BICC1, BOC, C7, CACHD1, CCDC80, CCN1, CCN2, CD109, CDK6, CHRDL1, CLDN1, CNTN1, COL14A1, COL17A1, CRIM1, CRYAB, CRYBG3, CYBRD1, CYP7B1, DCN, DDR2, DENND4C, DIXDC1, DLC1, DOCK9, DSC3, DSG3, DST, DUSP1, ECRG4, EDIL3, EGFR, EGR1, EGR2, F13A1, FAM171B, FAT1, FBN1, FERMT2, FGF10, FGF2, FGF7, FMO2, FNDC3A, FOS, FOSB, GABRP, GEM, GLYATL2, GNG12, GPC6, GUCY1A1, HMCN1, HSPG2, ID4, IRS2, ITGA2, ITGA6, ITGAV, ITGB6, ITGB8, ITPRID2, KIRREL1, KRT14, KRT17, KRT5, LAMA2, LAMB3, LAMC1, LAMC2, LEPR, LGR4, LOX, LRP2, LTF, MAMDC2, MAML2, MAP1B, MBNL2, MME, MSRB3, MYLK, NAV2, NCOA7, NEDD9, NFAT5, NR4A1, NTN4, NTRK2, OGN, OMD, OSMR, PCDH18, PCDHGC3, PDGFD, PDGFRA, PDK4, PI15, PI16, PLS3, PLSCR4, PLXDC2, PM20D2, POSTN, PROS1, PTGS2, PTPN14, PTPRK, RASSF6, RPS6KA3, SEMA3C, SERPINB5, SERPINE1, SESN3, SFRP1, SLC1A1, SLC34A2, SLC5A1, SLC7A2, SLITRK6, SORBS1, SOX10, SPON1, SPRY2, SRPX, SYNM, TCIM, TCN1, TGFB2, TGFBR3, THBS2, TMEM47, TNC, TNFRSF11B, TRIM29, UBE4A, USP34, UTRN, VCAN, VGLL3, VPS13C, VTCN1, ZFP36L2, ZNF521, ZNF770
Column: mmc7.xls-gene_cluster_Cluster2-Cluster1-Table_S5_Differential_expression_mRNAs_between_two_clusters

Paper: PMC10980947
